Paper: PMC8913720
Gene lists read by software from the paper's tables and supplementary files (Rummagene). Names were converted to human gene symbols, whatever the organism studied; row order is not kept.

Column: fimmu-13-812431.nxml--Chemokine
Caption: can also bind to several chemokines (3, 4). For example, as we summarize in **Table 1**  Relevant chemokine ligands of CCR2 in the pathogenesis of liver diseasesMCP-1MCP-3MCP-2MCP-5MCP-4LEC, HCC-4, LMC, LCC-1MSMP
Genes (6): CCL13, CCL16, CCL2, CCL7, CCL8, MSMP

Column: fimmu-13-812431.nxml--Alternative_name_s
Genes (5): CCL13, CCL2, CCL7, CCL8, MSMP
